Gene lists read by software from the paper's tables and supplementary files (Rummagene). Names were converted to human gene symbols, whatever the organism studied; row order is not kept.

Genes (15): ACKR2, CD2, CD4, CD5, CD6, CD7, CD8A, CD9, CENPX, DIO2, DIO3, MAB21L3, MME, UBA7, USE1
Column: rsos.220794.nxml-Table_1-Vn
Caption: Twelve dorsal vertebrae are isolated and preserved in the quarry (figures 4 and 5, **table 1**)  Measurements of vertebrae of Yuzhoulong qurenensis. ACH, anterior centrum dorsoventral height; ACW, anterior centrum transverse width; CD, caudal vertebrae; CLB, centrum length (including ball); D, dorsal vertebrae; DFA, distance from anterior end of centrum to anterior margin of neural arch; DFP, distance from posterior end of centrum to posterior margin of neural arch; NAH, neural arch dorsoventral height (measured from dorsal margin of centrum up to the base of the postzygapophyses); NSH, neural spine dorsoventral height (measured from base of postzygapophyses up to neural spine summit); NSL, neural spine maximum anteroposterior length (measured above SPOLs); NSW, neural spine maximum transverse width; PCH, posterior centrum dorsoventral height; PCW, posterior centrum transverse width; Vn, vertebrae number (the number of dorsal and caudal vertebrae only presents the sequence of vertebrae)D1D2D3D4D5D6D7D8D9D10D11D12CD1CD2CD3CD4CD5CD6CD7CD8CD9CD10

Paper: PMC9627447
